Source: Rummagene, which extracts columns of genes from supplementary tables. Genes are given as human symbols even where the study used another organism, and not in the table's order.

Genes (297): MAOA, TXN2, ZNF580, SNCA, MCL1, MAPK3, FANCD2, CYBB, MMP9, RELA, PDK2, STAU1, STK24, INS, MMP3, FXN, IMPACT, BAG5, PPARGC1B, STK25, GPX7, TXN, VRK2, PPIA, PAGE4, CYP1B1, JAK2, EPAS1, NOL3, NOX4, MAPK14, PRKRA, TMIGD1, NME5, MAPK1, MAPKAP1, IL18BP, ERN1, BCL2, MELK, BMP7, GPX1, AIF1, AIFM1, HSPA1A, RPS3, PYROXD1, TNFAIP3, ERMP1, CRYGD, TSC1, GPX3, HMOX1, TNF, VNN1, SELENON, SLC7A11, MT3, PDK1, GSR, MAPK7, HSF1, LANCL1, FABP1, RAD52, NCF1, PRKAA1, FOXP1, ADNP2, SOD1, SIRT2, XDH, AIFM2, PDE8A, OSER1, ECT2, LRRK2, VKORC1L1, GSKIP, TREX1, ENDOG, GFER, SFPQ, PRKN, PDGFD, TXNRD1, MAP3K5, PRR5L, PDCD10, PLEKHA1, OXR1, ROMO1, DHRS2, STK26, SIRPA, PRDX1, FOS, ZNF277, IL18RAP, NUDT2, SP1, EDN1, RBM11, DAPK1, PENK, SIGMAR1, ERCC6L2, ANKZF1, HTRA2, FYN, JUN, ARG1, PYCR1, SELENOS, NME8, NFE2L2, CAMKK2, MT1X, BMAL1, MGST1, ZFAND1, FOXO3, STX2, NFKB1, STAU2, NOX3, ADPRS, PRKCD, MPO, PRDX2, TXNRD2, MSRA, APOA4, EIF2S1, MPV17L2, EGFR, SRC, HSPB1, PLA2R1, BNIP3, RNF112, PCGF2, TRPM2, TMEM161A, CTNNB1, ALOX5, MAPK9, AXL, GJB2, PARP1, SIRT1, EDNRA, NQO1, ATP2A2, GBA1, PRDX5, GPR37L1, GPX8, FUT8, RWDD1, RACK1, NOX1, EZH2, NR4A2, TLR6, RIPK1, PARK7, ETV5, TP53INP1, PPARGC1A, ABCC1, SPHK1, BRF2, AKR1C3, ANKRD2, ATP13A2, WNT16, CCS, G6PD, SOD3, NCOA7, PCNA, TRAP1, MAPT, PYCR2, FZD1, SRXN1, REST, GPX5, PKD2, PDGFRA, TREM2, PJVK, GPR37, ATF4, RIPK3, ABCD1, SETX, CAT, AKT1, FBXW7, ARNT, JUNB, CYP1A1, BECN1, SOD2, HDAC2, DIABLO, ZNF622, MGAT3, MAPK10, SESN2, APEX1, BTK, STX4, CPEB2, GCLC, UGT1A6, TPM1, SLC1A1, PRODH, PPIF, PRKAA2, CD36, GATA4, RHOB, NONO, NFIX, PXN, CDK1, SLC4A11, WNT1, UCP1, FBXO7, CHUK, TP53, MGMT, PAX2, SUMO4, NET1, NOX5, TBC1D24, NOS3, HIF1A, DDR2, HGF, MAPK13, ABL1, GLRX2, MPV17, ALDH3B1, ZC3H12A, STAT6, SIN3A, PNPT1, IL10, FOXO1, FBLN5, MMP2, ANXA1, NR4A3, AQP1, PRDX3, ATF2, GCH1, CHCHD2, MAPK8, SMPD3, KLF2, P4HB, TRPA1, ATP7A, MAP1LC3A, PML, PAWR, ARL6IP5, PNPLA8, FANCC, UBQLN1, TLR4, SLC25A24, FER, IL6, KDM6B, HDAC6, HSPA1B, KEAP1, GSTT2, PINK1, AGAP3, DHFR, MEAK7, MPV17L, PRKD1, PTPRK, MET, LONP1
Column: Table2.xlsx-Supplementary_Table_S1-Supplementary_Table_S1_Curated_oxidative_stress-related_genes_and_disulfidptosis-related_genes_used_in_this_study

Genes (24): MYH10, OXSM, ACTN4, FLNA, NDUFA11, CAPZB, MYL6, INF2, PDLIM1, SLC3A2, LRPPRC, CD2AP, RPN1, NCKAP1, TLN1, GYS1, IQGAP1, SLC7A11, MYH9, ACTB, NDUFS1, NUBPL, FLNB, DSTN
Column: Table2.xlsx-Supplementary_Table_S1-Unnamed_1

Genes (21): BECN1, MAPK1, IMPACT, SIN3A, ATP2A2, ROMO1, MAPK14, TLN1, CTNNB1, SLC25A24, SELENON, IQGAP1, MGMT, UBQLN1, NCKAP1, MYL6, MYH9, ATF2, LRPPRC, STK24, LANCL1
Column: Table2.xlsx-Supplementary_Table_S1-Unnamed_2

Paper: PMC13642137
